Paper: PMC9244401
Source: Rummagene, which extracts columns of genes from supplementary tables. Genes are given as human symbols even where the study used another organism, and not in the table's order.

Column: fvets-09-892024.nxml--Unnamed_1
Caption: with live weight and three were identified to be significantly associated with carcass weight (**Table 2**)  Candidate genes identified in pituitary gland for growth and carcass traitsENSGALG00000051068GRIA1NRROSARHGAP45SASH3IRF4PRKG2ENSGALG00000045940
Genes (6): ARHGAP45, GRIA1, IRF4, NRROS, PRKG2, SASH3

Column: Table_1.DOCX-1-Gene_Name
Caption: carcass weight (H group) or a low live weight and carcass weight (L group) (**Supplementary Table S1**)  Click here for additional data file
Genes (5): GAPDH, IRF4, NPBWR2, NRROS, PRKG2

Column: Table_1.DOCX-5-Gene_name
Caption: carcass weight (H group) or a low live weight and carcass weight (L group) (**Supplementary Table S1**)  Click here for additional data file
Genes (227): ABCA12, ABI3, ADAM33, ADGRG5, ADRA1D, AK5, AMY2A, ANGPTL1, APCDD1L, AQP1, ARHGAP15, ARHGAP25, ARHGAP30, ARHGAP45, ASS1, ATF3, AVPR1A, BIN2, BTK, C1QA, C1QB, C1QC, C1S, C3AR1, CA8, CACNG4, CACNG5, CCKAR, CCL1, CCL19, CCL4, CCN1, CCN2, CCNB3, CCR10, CCR2, CCR5, CCR8, CD28, CD300LG, CD3D, CD3E, CD44, CD48, CD5, CD7, CD83, CD8A, CD8B, CDH7, CDKN2A, CETP, CHIA, CHL1, CHODL, CLEC19A, CLVS1, COL2A1, COXFA4L3, CRHR1, CRTAM, CSF1R, CSF3R, CST7, CX3CL1, CX3CR1, CXCR5, CYBB, CYTIP, DDX60, DMRTA2, DNAJC5B, DOCK2, DRD4, EGR1, EGR2, EGR4, EIF4E3, ENPP2, EOMES, ERI2, FASLG, FCER1G, FES, FOS, FOXG1, FRK, FST, GAD2, GATM, GCH1, GCK, GHRHR, GNLY, GPR65, GRAP, GRAP2, GRIA1, GRIK2, GRIK3, GRXCR2, GTSF1, GZMA, HCLS1, HSPB9, HTR1F, ICOS, IFI27L1, IFI30, IFI6, IFIT5, IFNL3, IKZF1, IKZF3, IL18RAP, IL20RA, IL21R, IL2RG, IL4I1, IL7R, INPPL1, IRF4, ITGB2, JAK3, JCHAIN, KCNAB1, KCNG1, KCNJ5, KCNK10, KCNK13, KCNK3, LAT2, LCK, LCP1, LCP2, LECT2, LITAF, LPXN, LRP1B, LSP1, LY86, LY96, MARCO, MC1R, MEF2B, MRAP2, MTTP, MX1, MYB, MYO1F, MYO1G, MYOT, NCF2, NCKAP1L, NEIL3, NKX2-2, NLRC3, NPBWR2, NRROS, NTM, NTS, OASL, OPN4, OPTC, OVCH2, PIK3C2G, PLCXD1, PLD4, POMC, POSTN, POU2AF1, PRKG2, PRLH, PROK2, PSTPIP2, PTF1A, PTPN7, PTPRC, RAB7B, RAC2, RASSF2, RHOG, RLN3, RNASE4, RRAD, RSAD2, RUNX1, RUNX3, SASH3, SATB2, SCN4A, SERPINB5, SERTM1, SH2D1A, SH2D1B, SH3RF2, SLBP, SLC23A1, SLC2A6, SLC34A2, SLC4A1, SLCO1C1, SOX8, SPI1, STAT4, SUSD3, SYT1, TAP1, TARP, TBX19, TBX21, TBXAS1, TCERG1L, TCF7, TF, TFPI, TIMD4, TMEM268, TNFRSF13B, TNIP3, TRAF3IP3, TRAT1, TSGA10, UBASH3A, ZAP70, ZNFX1, ZP1

Column: Table_1.DOCX-7-Gene_name
Caption: carcass weight (H group) or a low live weight and carcass weight (L group) (**Supplementary Table S1**)  Click here for additional data file
Genes (22): ADRA1D, AVPR1A, C3AR1, CCR2, CCR5, CCR8, CRHR1, CX3CR1, DRD4, FASLG, GHRHR, GRIA1, GRIK2, GRIK3, GZMA, HTR1F, IL18RAP, IL20RA, IL2RG, MC1R, NPBWR2, TNFRSF13B
